Paper: PMC13265513
Source: Rummagene, which extracts columns of genes from supplementary tables. Genes are given as human symbols even where the study used another organism, and not in the table's order.

Column: Supplementaryfile5.xlsx-ZXvsX_IFE_B-Table_S7_Intergroup_differentially_expressed_genes_between_the_medium-fine_versus_fine_group; Supplementaryfile7.xlsx-ZXvsX_IFE_B-Table_S8_Intergroup_differentially_expressed_genes_between_the_medium-fine_versus_fine_group; Supplementaryfile3.xlsx-ZXvsX_IFE_B-Table_S3_Intergroup_differentially_expressed_genes_between_the_medium-fine_versus_fine_group
Genes (8): CHCHD10 FRAS1 PAPOLG PDK4 RPL39 SOX21 TGM3 UPP1

Column: Supplementaryfile5.xlsx-ZXvsX_IFE_SB-Table_S7_Intergroup_differentially_expressed_genes_between_the_medium-fine_versus_fine_group; Supplementaryfile7.xlsx-ZXvsX_IFE_SB-Table_S8_Intergroup_differentially_expressed_genes_between_the_medium-fine_versus_fine_group; Supplementaryfile3.xlsx-ZXvsX_IFE_SB-Table_S3_Intergroup_differentially_expressed_genes_between_the_medium-fine_versus_fine_group
Genes (18): ABHD5 ASPRV1 ATP10B CASP14 CHCHD10 EREG FRAS1 ID4 KLK5 PAPOLG PDK4 POF1B RPL39 SLC8A1 SOX21 SPINK7 UGCG UPP1
